Paper: PMC12064415
Gene lists read by software from the paper's tables and supplementary files (Rummagene). Names were converted to human gene symbols, whatever the organism studied; row order is not kept.

Column: ALZ-21-e70238-s006.xlsx-Volcano_Plot_TgFDD_vs_WT-Supplementary_Table_1_NanoString_DEGs; ALZ-21-e70238-s006.xlsx-Volcano_Plot_TgFDD_vs_WT-Unnamed_1; ALZ-21-e70238-s006.xlsx-Tg-FDD_vs_Tg-FDD-mTau--Supplementary_Table_1_NanoString_DEGs; ALZ-21-e70238-s006.xlsx-Tg-FDD_vs_Tg-FDD-mTau--Unnamed_1
Genes (590): ABCC3, ABCC8, ABL1, ADAMTS16, AGO4, AGT, AK1, AKT1, AKT2, ALDH1L1, AMBRA1, AMIGO2, ANAPC15, ANXA1, APC, APEX1, APOE, ARC, ARHGAP24, ARID1A, ASB2, ASH2L, ASPH, ATF3, ATG14, ATG3, ATG5, ATG7, ATG9A, ATM, ATP6V0E1, ATP6V1A, ATR, AXL, BAD, BAG3, BAG4, BAK1, BAX, BBC3, BCAS1, BCL10, BCL2, BCL2L1, BCL2L11, BCL2L2, BDNF, BECN1, BID, BIN1, BIRC2, BIRC3, BLM, BLNK, BMI1, BNIP3, BNIP3L, BOK, BOLA2, BRAF, BRD2, BRD3, BRD4, BTK, C1QA, C1QB, C1QC, C3, C3AR1, C4A, C5AR1, CABLES1, CALR, CAMK4, CASP1, CASP2, CASP3, CASP6, CASP7, CASP8, CASP9, CCL3, CCNG2, CCNI, CCR5, CD109, CD24, CD33, CD47, CD6, CD68, CD72, CD74, CD83, CD84, CD86, CDC25A, CDC7, CDK20, CDKN1A, CDKN1C, CFLAR, CHEK1, CHEK2, CHN2, CHST8, CHUK, CIDEA, CIDEB, CKS1B, CLDN5, CLEC7A, CLIC4, CLN3, CLSTN1, CNN2, CNP, CNTNAP2, COA5, COL6A3, COTL1, COX5B, CP, CREB1, CREBBP, CREM, CRIP1, CRYBA4, CSF1, CSF1R, CSF3R, CSK, CTSF, CTSS, CX3CL1, CX3CR1, CYCS, CYP27A1, CYP7B1, DAB2, DAPK1, DDB2, DICER1, DLG1, DLG4, DLX1, DNMT1, DNMT3A, DOCK1, DOCK2, DOT1L, DST, DUSP7, E2F1, EED, EEF2K, EGFR, EGR1, EHMT2, EIF1, EMCN, EMP1, ENPP6, ENTPD2, EP300, EPG5, ERBB3, ERCC2, ESAM, ETS2, EZH1, EZH2, F3, FA2H, FABP5, FADD, FANCC, FANCG, FAS, FBLN5, FCER1G, FCGR1A, FCGR2B, FEN1, FGD2, FGF13, FGL2, FKBP5, FLT1, FOS, FSCN1, FYN, GADD45A, GADD45G, GAL3ST1, GBA1, GBP2, GCLC, GDPD2, GJA1, GJB1, GNA15, GPR183, GPR34, GPR62, GPR84, GRAP, GRIA1, GRIA2, GRIA4, GRIN2A, GRIN2B, GRM2, GRM3, GRN, GSN, GSTM1, H2AX, HAT1, HDAC1, HDAC2, HDAC4, HDAC6, HELLS, HIF1A, HILPDA, HIRA, HMGB1, HMOX1, HOMER1, HPGDS, HPRT1, HPS4, HRK, HSD11B1, HSPB1, HUS1, ICAM2, IFI30, IFIH1, IFITM2, IFITM3, IFNAR1, IFNAR2, IGF1R, IGF2R, IGSF10, IKBKB, IKBKG, IL10RB, IL15RA, IL1A, IL1R1, IL1RAP, IL2RG, IL36R, IL6R, INPP5D, IQSEC1, IRAK1, IRAK2, IRAK3, IRAK4, IRF1, IRF2, IRF3, IRF7, IRF8, ISLR2, ITGA6, ITGA7, ITGAM, ITGAV, ITGB5, JAG1, JAM2, JARID2, JUN, KAT2A, KAT2B, KCND1, KCNJ10, KCNK13, KDM1A, KDM1B, KDM2A, KDM2B, KDM3A, KDM4A, KDM4B, KDM4C, KDM4D, KDM5A, KDM5B, KDM5C, KDM5D, KDM6A, KIT, KMT2A, KMT2C, LACC1, LAG3, LAIR1, LAMP1, LAMP2, LDHA, LDLRAD3, LFNG, LGMN, LIG1, LINGO1, LMNA, LMNB1, LRRC3, LSR, LTBR, LY6S, LY9, LYN, MAFB, MAG, MAL, MAN2B1, MAP1LC3A, MAP2K1, MAP2K4, MAP3K1, MAP3K14, MAPK10, MAPK14, MAPT, MAVS, MBD2, MBD3, MCM2, MCM5, MCM6, MDC1, MDM2, MEF2C, MERTK, MFGE8, MGMT, MMP14, MOBP, MOG, MPEG1, MPG, MR1, MRE11, MSH2, MSN, MVP, MYC, MYD88, MYRF, NBN, NCF1, NCOR1, NCOR2, NEFL, NFE2L2, NFKB1, NFKB2, NFKBIA, NFKBIE, NGF, NGFR, NINJ2, NLGN1, NLGN2, NLRP3, NOD1, NOSTRIN, NPL, NPNT, NPTX1, NQO1, NRGN, NRM, NRP2, NTHL1, NWD1, OGG1, OLFML3, OPALIN, OPTN, OSMR, P2RX7, P2RY12, PACC1, PACSIN1, PADI2, PAK1, PARP1, PARP2, PCNA, PDPN, PECAM1, PEX14, PIK3CA, PIK3CB, PIK3CD, PIK3CG, PIK3R1, PIK3R2, PINK1, PLA2G4A, PLA2G5, PLCG2, PLD1, PLD2, PLEKHB1, PLEKHM1, PLLP, PLP1, PLXDC2, PLXNB3, PMP22, PMS2, PNOC, PPFIA4, PPP3CA, PPP3CB, PPP3R1, PRDX1, PRKACA, PRKACB, PRKAR1A, PRKAR2A, PRKAR2B, PRKCE, PRKCQ, PRKDC, PROS1, PSEN2, PSMB8, PTEN, PTGER3, PTGS2, PTMS, PTPN6, PTPRC, PTTG1, RAB6B, RAC1, RAC2, RAD1, RAD17, RAD50, RAD51C, RAD9A, RALA, RALB, RAPGEF3, RB1CC1, RBFOX3, RELA, RELB, RELN, RGL1, RHOA, RIGI, RIPK1, RIPK2, RNF8, RPA1, RPL28, RPL29, RPL36AL, RPL9, RPS10, RPS2, RPS21, RPS3, RPS9, RSAD2, RTN4RL1, S100A10, S100B, S1PR3, S1PR5, SALL1, SERPINF1, SERPING1, SESN1, SESN2, SETD1A, SETD1B, SETD2, SETD7, SETDB1, SFTPD, SHANK3, SIN3A, SIRT1, SLAMF9, SLC17A6, SLC17A7, SLC1A3, SLC2A1, SLC2A5, SLC44A1, SLC6A1, SLCO2B1, SMARCA4, SMARCA5, SMARCD1, SMC1A, SNCA, SOD2, SOX10, SOX4, SOX9, SPINT1, SPP1, SQSTM1, SRGN, SRXN1, ST3GAL6, ST8SIA6, STAT1, STING1, STMN1, STX18, SUMO1, SUV39H1, SUV39H2, SUZ12, SYK, SYN2, SYP, TARBP2, TBC1D4, TBR1, TCIRG1, TET1, TFG, TGFA, TGFB1, TGFBR1, TGM2, TIE1, TIMELESS, TLE3, TLR4, TLR7, TM4SF1, TMC7, TMCC3, TMEM100, TMEM119, TMEM144, TMEM204, TMEM278, TMEM37, TMEM64, TNFRSF12A, TNFRSF1A, TNFRSF1B, TNFRSF25, TNFSF12, TOPBP1, TP53, TPD52, TRADD, TRAF2, TRAF3, TRAF6, TREM2, TRIM47, TRPM4, TTR, TUBB3, TUBB4A, TXNRD1, TYROBP, ULK1, UNG, UTY, VAMP7, VAV1, VEGFA, VIM, VPS4A, VPS4B, WAS, WDR5, XIAP, XRCC6
